Paper: PMC11441079
Gene lists read by software from the paper's tables and supplementary files (Rummagene). Names were converted to human gene symbols, whatever the organism studied; row order is not kept.

Column: 12903_2024_Article_4936.nxml-Table_1-Genes
Genes (8): CD34, GAPDH, IL18, ITGB1, MCAM, NLRP3, PTPRC, THY1
